Paper: PMC8579324
Gene lists read by software from the paper's tables and supplementary files (Rummagene). Names were converted to human gene symbols, whatever the organism studied; row order is not kept.

Column: NIHMS1751626-supplement-2.xlsx-Sheet1-Table_S2_Gene-Level_Three_Scores_from_CRISPR_Cas9_Screen
Caption: to produce a gene-level three score (TS) as previously detailed (Lin et al., 2019) (**Table S2**)
Genes (2316): A4GALT, AACS, AADAC, AADAT, AASS, ABAT, ABCA1, ABCA10, ABCA12, ABCA13, ABCA2, ABCA3, ABCA4, ABCA5, ABCA6, ABCA7, ABCA8, ABCA9, ABCB1, ABCB10, ABCB11, ABCB4, ABCB5, ABCB6, ABCB7, ABCB8, ABCB9, ABCC1, ABCC10, ABCC11, ABCC12, ABCC2, ABCC3, ABCC4, ABCC5, ABCC6, ABCC8, ABCC9, ABCD1, ABCD2, ABCD3, ABCD4, ABCE1, ABCF1, ABCF2, ABCF3, ABCG1, ABCG2, ABCG4, ABCG5, ABCG8, ABHD10, ABHD2, ABHD3, ABHD4, ABHD5, ABHD6, ABHD8, ACAA1, ACAA2, ACACA, ACACB, ACAD10, ACAD11, ACAD8, ACAD9, ACADL, ACADM, ACADS, ACADSB, ACADVL, ACAT1, ACAT2, ACBD3, ACBD4, ACBD5, ACBD6, ACBD7, ACE, ACE2, ACER1, ACER2, ACER3, ACHE, ACLY, ACO1, ACO2, ACOT1, ACOT11, ACOT12, ACOT2, ACOT4, ACOT6, ACOT7, ACOT8, ACOT9, ACOX1, ACOX2, ACOX3, ACOXL, ACP1, ACP2, ACSBG1, ACSBG2, ACSF2, ACSF3, ACSL1, ACSL3, ACSL4, ACSL5, ACSL6, ACSM1, ACSM2A, ACSM2B, ACSM3, ACSM4, ACSM5, ACSS1, ACSS2, ACSS3, ACY1, ACY3, ACYP1, ACYP2, ADA, ADA2, ADAD1, ADAD2, ADCY1, ADCY10, ADCY2, ADCY3, ADCY4, ADCY5, ADCY6, ADCY7, ADCY8, ADCY9, ADH1A, ADH1B, ADH4, ADH5, ADH6, ADH7, ADI1, ADK, ADPGK, ADSL, ADSS1, ADSS2, AGA, AGK, AGL, AGPAT1, AGPAT2, AGPS, AGXT, AGXT2, AHCY, AHCYL1, AHCYL2, AHR, AIPL1, AK1, AK2, AK3, AK5, AK7, AKR1A1, AKR1B1, AKR1B10, AKR1C1, AKR1C2, AKR1C3, AKR1C4, AKR1D1, AKR7A2, AKR7A3, ALAD, ALAS1, ALAS2, ALDH16A1, ALDH18A1, ALDH1A1, ALDH1A2, ALDH1A3, ALDH1B1, ALDH1L1, ALDH1L2, ALDH2, ALDH3A1, ALDH3A2, ALDH3B2, ALDH4A1, ALDH5A1, ALDH6A1, ALDH7A1, ALDH8A1, ALDH9A1, ALDOA, ALDOB, ALDOC, ALG3, ALG6, ALOX12, ALOX12B, ALOX15, ALOX15B, ALOX5, ALOX5AP, ALOXE3, ALX3, AMACR, AMD1, AMDHD1, AMPD1, AMPD2, AMPD3, AMT, AMY1A, AMY1B, AMY1C, AMY2A, AMY2B, ANKH, AOAH, AOC1, AOX1, APEH, APRT, AQP1, AQP2, AQP3, AQP4, AQP5, AQP6, AQP7, AQP8, AQP9, AR, ARG1, ARSA, ARSB, ARSD, ARSF, ARSG, ARSH, ARSI, ARSJ, ARSK, ARSL, AS3MT, ASAH1, ASAH2, ASAH2B, ASIC1, ASIC2, ASIC3, ASIC4, ASIC5, ASL, ASMT, ASMTL, ASNS, ASNSD1, ASPA, ASPG, ASRGL1, ASS1, ATIC, ATOH1, ATP11B, ATP12A, ATP13A2, ATP13A3, ATP13A4, ATP13A5, ATP1A1, ATP1A2, ATP1A3, ATP1A4, ATP2A1, ATP2A2, ATP2A3, ATP2B1, ATP2B2, ATP2B3, ATP2B4, ATP2C1, ATP2C2, ATP4A, ATP4B, ATP5F1A, ATP5F1B, ATP5F1C, ATP5F1D, ATP5F1E, ATP5MC3, ATP5PD, ATP5PF, ATP6AP2, ATP6V0A4, ATP6V1A, ATP6V1B1, ATP6V1B2, ATP6V1C1, ATP6V1D, ATP6V1F, ATP6V1H, ATP7A, ATP7B, ATP8A1, ATP8A2, ATP8B1, ATP8B2, ATP9A, ATPAF1, ATPAF2, AUH, B3GNT3, B4GALNT1, B4GALT1, B4GALT7, BAAT, BBOX1, BCAT1, BCAT2, BCHE, BCKDHA, BCKDHB, BDH1, BDH2, BHMT, BLVRA, BLVRB, BPGM, BPHL, BPNT1, BRD8, BSND, BTD, CA1, CA10, CA11, CA12, CA13, CA14, CA2, CA3, CA4, CA5A, CA5B, CA6, CA7, CA8, CA9, CACNA1A, CACNA1B, CACNA1C, CACNA1D, CACNA1E, CACNA1F, CACNA1G, CACNA1H, CACNA1I, CACNA1S, CACNA2D1, CACNA2D2, CACNA2D3, CACNA2D4, CACNB1, CACNB2, CACNB3, CACNB4, CACNG1, CACNG2, CACNG3, CACNG4, CACNG5, CACNG6, CACNG7, CACNG8, CAD, CAMK2G, CAT, CATSPER1, CATSPER2, CATSPER3, CBR1, CBR3, CBR4, CBS, CCDC102B, CDA, CDADC1, CDC14A, CDC14B, CDC25A, CDC25B, CDC25C, CDKN3, CDO1, CEL, CERK, CERKL, CERS1, CERS2, CERS3, CERS4, CERS5, CERS6, CES1, CES2, CES3, CFTR, CHAT, CHI3L1, CHI3L2, CHIA, CHID1, CHIT1, CHKA, CHPF, CHPT1, CHRNA1, CHRNA10, CHRNA2, CHRNA3, CHRNA4, CHRNA5, CHRNA6, CHRNA7, CHRNA9, CHRNB1, CHRNB2, CHRNB3, CHRNB4, CHRND, CHRNE, CHRNG, CHST1, CHST6, CKB, CKM, CKMT2, CLC, CLCA1, CLCA2, CLCA4, CLCN1, CLCN2, CLCN3, CLCN4, CLCN5, CLCN6, CLCN7, CLCNKA, CLCNKB, CLIC1, CLIC2, CLIC3, CLIC4, CLIC5, CLIC6, CLYBL, CMAS, CMPK1, CNDP1, CNDP2, CNGA1, CNGA2, CNGA3, CNGA4, CNGB1, CNGB3, COA5, COASY, COMT, COMTD1, COQ3, COQ5, COQ6, COQ8A, COQ9, COX10, COX11, COX15, COX17, COX20, COX5A, COX6B2, COX7A1, COX7A2L, COXFA4, COXFA4L2, CP, CPOX, CPS1, CPT1A, CPT1B, CPT1C, CPT2, CRAT, CROT, CRYL1, CRYM, CRYZ, CRYZL1, CS, CSAD, CTDNEP1, CTDP1, CTDSP1, CTDSP2, CTDSPL, CTDSPL2, CTH, CTNS, CTPS1, CTPS2, CUBN, CYB5D2, CYB5R1, CYB5R2, CYB5R3, CYB5R4, CYB5R5, CYBA, CYBB, CYC1, CYCS, CYP11A1, CYP11B1, CYP11B2, CYP17A1, CYP19A1, CYP1A1, CYP1A2, CYP1B1, CYP20A1, CYP21A2, CYP24A1, CYP26A1, CYP26B1, CYP26C1, CYP27A1, CYP27B1, CYP27C1, CYP2A13, CYP2A6, CYP2A7, CYP2B6, CYP2C18, CYP2C19, CYP2C8, CYP2C9, CYP2D6, CYP2E1, CYP2F1, CYP2J2, CYP2R1, CYP2S1, CYP2U1, CYP2W1, CYP39A1, CYP3A4, CYP3A43, CYP3A5, CYP3A7, CYP46A1, CYP4A11, CYP4A22, CYP4B1, CYP4F11, CYP4F12, CYP4F2, CYP4F22, CYP4F3, CYP4V2, CYP4X1, CYP4Z1, CYP51A1, CYP7A1, CYP7B1, CYP8B1, D2HGDH, DAD1, DAO, DAPP1, DBH, DBT, DCK, DCT, DCTD, DCXR, DDC, DDO, DECR1, DECR2, DEFB129, DEGS1, DEGS2, DERA, DGAT1, DGAT2, DGAT2L6, DGKA, DGKB, DGKD, DGKE, DGKG, DGKH, DGKI, DGKQ, DGKZ, DGUOK, DHCR24, DHCR7, DHFR, DHFR2, DHODH, DHRS1, DHRS11, DHRS12, DHRS13, DHRS2, DHRS3, DHRS4, DHRS4L2, DHRS7, DHRS7B, DHRS7C, DHRS9, DHRSX, DHTKD1, DIO1, DIO2, DIO3, DLAT, DLD, DLG1, DLGAP5, DLST, DMGDH, DNAJC6, DOLPP1, DPEP1, DPEP2, DPEP3, DPM1, DPYD, DPYS, DPYSL2, DPYSL3, DPYSL4, DPYSL5, DTYMK, DUOX1, DUOX2, DUSP1, DUSP10, DUSP11, DUSP12, DUSP14, DUSP15, DUSP16, DUSP18, DUSP19, DUSP2, DUSP21, DUSP22, DUSP23, DUSP26, DUSP28, DUSP29, DUSP3, DUSP4, DUSP5, DUSP6, DUSP7, DUSP8, DUSP9, DUT, DYNC2I1, EBP, EBPL, ECH1, ECHDC1, ECHDC2, ECHDC3, ECHS1, ECI1, ECI2, EDEM1, EHHADH, ELOVL1, ELOVL2, ELOVL3, ELOVL4, ELOVL5, ELOVL6, ELOVL7, ENO1, ENO2, ENO3, ENPP1, ENPP2, ENPP3, ENPP4, ENPP5, ENTHD1, ENTPD1, ENTPD3, ENTPD5, ENTPD8, EPHX1, EPHX2, EPM2A, EPX, ESD, ESR1, ESR2, ESRRA, ESRRB, ESRRG, ETFA, ETFB, ETFDH, ETNK1, ETNK2, EXT1, EXT2, EXTL1, EXTL2, EXTL3, EYA1, EYA2, EYA3, EYA4, FA2H, FAAH, FAAH2, FABP1, FABP2, FABP3, FABP4, FABP6, FADS1, FADS2, FADS3, FAH, FAR1, FAR2, FASN, FBP1, FBP2, FCSK, FDFT1, FDPS, FDX1, FDXR, FECH, FH, FHIT, FLAD1, FLVCR1, FLVCR2, FMO1, FMO3, FMO4, FMO5, FN3K, FN3KRP, FOLH1, FOLR1, FOLR2, FPGS, FPGT, FRRS1, FUCA1, FUCA2, FUT1, FUT2, FUT3, FUT6, FUT8, FXN, G6PC1, G6PC2, G6PC3, G6PD, GAA, GABRA1, GABRA2, GABRA3, GABRA4, GABRA5, GABRA6, GABRB1, GABRB2, GABRB3, GABRD, GABRE, GABRG1, GABRG2, GABRG3, GABRP, GABRQ, GABRR1, GABRR2, GAD1, GAD2, GADL1, GAL3ST1, GALC, GALE, GALK1, GALK2, GALM, GALNS, GALT, GAMT, GANAB, GANC, GAPDH, GAPDHS, GART, GATM, GBA1, GBA2, GBE1, GCAT, GCDH, GCH1, GCK, GCLC, GCLM, GCNT2, GCSH, GDA, GDPD3, GFOD1, GFOD2, GFPT1, GFPT2, GFUS, GGH, GGPS1, GGT1, GGT5, GGT6, GGT7, GGTLC1, GGTLC2, GK, GK2, GLA, GLB1, GLDC, GLMP, GLO1, GLRA1, GLRA2, GLRA3, GLRB, GLRX, GLRX2, GLRX3, GLS, GLS2, GLUD1, GLUD2, GLUL, GLYAT, GLYCTK, GMDS, GMPPA, GMPPB, GMPR, GMPR2, GMPS, GNE, GNMT, GNPAT, GNPDA1, GNPDA2, GNPNAT1, GNPTAB, GNPTG, GNS, GOT1, GOT2, GPD1, GPD2, GPHN, GPI, GPLD1, GPT, GPT2, GPX1, GPX2, GPX3, GPX4, GPX5, GPX6, GPX7, GPX8, GRHPR, GRIA1, GRIA2, GRIA3, GRIA4, GRID1, GRID2, GRIK1, GRIK2, GRIK3, GRIK4, GRIK5, GRIN1, GRIN2A, GRIN2B, GRIN2C, GRIN2D, GRIN3A, GRIN3B, GSR, GSS, GSTA1, GSTA2, GSTA3, GSTA4, GSTA5, GSTCD, GSTK1, GSTM1, GSTM2, GSTM3, GSTM4, GSTM5, GSTO1, GSTO2, GSTP1, GSTT1, GSTT2, GSTZ1, GUCY1A1, GUCY1A2, GUCY1B1, GUCY2C, GUCY2D, GUCY2F, GUK1, GUSB, GYG1, GYG2, GYS1, GYS2, H6PD, HACD1, HACL1, HACL2, HADH, HADHA, HADHB, HAGH, HAGHL, HAL, HAS1, HAS2, HCCS, HCN1, HCN2, HCN3, HCN4, HDC, HEPH, HEXA, HEXB, HGD, HIBCH, HK1, HK2, HK3, HKDC1, HLCS, HMBS, HMGCL, HMGCR, HMGCS1, HMGCS2, HMOX1, HMOX2, HMX1, HNF4A, HNF4G, HNMT, HPD, HPGD, HPGDS, HPRT1, HS2ST1, HS3ST1, HSD11B1, HSD11B1L, HSD11B2, HSD17B1, HSD17B10, HSD17B11, HSD17B12, HSD17B13, HSD17B14, HSD17B2, HSD17B3, HSD17B4, HSD17B6, HSD17B7, HSD17B8, HSD3B1, HSD3B2, HSD3B7, HSDL1, HSDL2, HTR3A, HTR3B, HTR3C, HTR3D, HTR3E, HVCN1, HYAL1, HYAL2, HYI, IAPP, IDH1, IDH2, IDH3A, IDH3B, IDH3G, IDI1, IDNK, IDO1, IDS, IDUA, ILKAP, IMPA1, IMPA2, IMPDH1, IMPDH2, INPP1, INPP4A, INPP4B, INPP5A, INPP5B, INPP5E, INPP5F, INPP5J, INPP5K, INPPL1, ISYNA1, ITIH6, ITPA, ITPK1, ITPKA, ITPKB, ITPKC, ITPR1, ITPR2, ITPR3, IVD, KASH5, KCNA1, KCNA10, KCNA2, KCNA3, KCNA4, KCNA5, KCNA6, KCNA7, KCNAB1, KCNAB2, KCNAB3, KCNB1, KCNB2, KCNC1, KCNC2, KCNC3, KCNC4, KCND1, KCND2, KCND3, KCNE1, KCNE2, KCNE3, KCNE4, KCNE5, KCNF1, KCNG1, KCNG2, KCNG3, KCNG4, KCNH1, KCNH2, KCNH3, KCNH4, KCNH5, KCNH6, KCNH7, KCNH8, KCNJ1, KCNJ10, KCNJ11, KCNJ12, KCNJ13, KCNJ14, KCNJ15, KCNJ16, KCNJ2, KCNJ3, KCNJ4, KCNJ5, KCNJ6, KCNJ8, KCNJ9, KCNK1, KCNK10, KCNK12, KCNK13, KCNK15, KCNK16, KCNK17, KCNK18, KCNK2, KCNK3, KCNK4, KCNK5, KCNK6, KCNK7, KCNK9, KCNMA1, KCNMB1, KCNMB2, KCNMB3, KCNMB4, KCNN2, KCNN3, KCNN4, KCNQ1, KCNQ2, KCNQ3, KCNQ4, KCNQ5, KCNS1, KCNS2, KCNS3, KCNT1, KCNT2, KCNU1, KCNV1, KCNV2, KCTD5, KDM1A, KDM1B, KDSR, KHK, KMO, KRTAP17-1, KYAT1, KYAT3, KYNU, L2HGDH, LALBA, LARGE1, LBR, LBX1, LCAT, LCK, LCT, LCTL, LDHA, LDHB, LDHC, LGSN, LIPA, LIPC, LIPE, LIPF, LIPG, LIPH, LIPI, LIPJ, LIPK, LIPM, LIPN, LNPEP, LPCAT3, LPL, LPO, LRAT, LRPPRC, LSS, LTA4H, LTC4S, LYPLA1, LYPLA2, LYZ, MAGEB4, MAN1A2, MAN2A1, MAN2A2, MAN2B1, MAN2B2, MAN2C1, MANBA, MAOA, MAOB, MAP2K1, MAPDA, MAT1A, MAT2A, MBOAT1, MBOAT2, MBOAT4, MBOAT7, MCAT, MCCC1, MCCC2, MCEE, MCOLN1, MCOLN2, MCOLN3, MDH1, MDH1B, MDH2, MDP1, ME1, ME2, ME3, MECR, MFNG, MFSD1, MFSD11, MFSD8, MGAM, MGAT1, MGAT4A, MGLL, MGST1, MGST2, MGST3, MICAL2, MICAL3, MINPP1, MIP, MLST8, MLYCD, MMAA, MMAB, MME, MMEL1, MMUT, MOCOS, MOCS1, MOCS2, MOCS3, MOGAT2, MOGS, MPI, MPO, MPST, MSMO1, MSRA, MTAP, MTHFD1, MTHFD1L, MTHFD2, MTHFD2L, MTHFR, MTHFS, MTHFSD, MTM1, MTMR1, MTMR14, MTMR2, MTMR3, MTMR4, MTMR6, MTMR7, MTMR8, MTR, MTRR, MTTP, MVK, NAAA, NAALAD2, NAALADL1, NAALADL2, NADK, NAGA, NAGK, NAGLU, NAGS, NALCN, NANP, NANS, NDOR1, NDST4, NDUFA1, NDUFA10, NDUFA11, NDUFA12, NDUFA13, NDUFA2, NDUFA3, NDUFA5, NDUFA6, NDUFA7, NDUFA8, NDUFA9, NDUFAB1, NDUFAF1, NDUFAF2, NDUFAF3, NDUFAF4, NDUFB1, NDUFB10, NDUFB11, NDUFB2, NDUFB3, NDUFB4, NDUFB5, NDUFB6, NDUFB7, NDUFB8, NDUFB9, NDUFC1, NDUFC2, NDUFS1, NDUFS2, NDUFS3, NDUFS4, NDUFS5, NDUFS6, NDUFS7, NDUFS8, NDUFV1, NDUFV2, NDUFV3, NEU1, NIPA1, NIT2, NKX3-1, NME1, NME2, NME3, NME4, NME5, NME6, NME7, NNMT, NNT, NOS1, NOS2, NOS3, NOX1, NOX4, NOX5, NPC1, NPC1L1, NPC2, NPL, NPR1, NPR2, NPR3, NPVF, NQO1, NQO2, NR0B1, NR0B2, NR1D1, NR1D2, NR1H2, NR1H3, NR1H4, NR1I2, NR1I3, NR2C1, NR2C2, NR2E1, NR2F1, NR2F2, NR2F6, NR3C1, NR3C2, NR4A1, NR4A2, NR4A3, NR5A1, NR5A2, NR6A1, NSDHL, NT5C1B, NT5C3A, NT5C3B, NT5DC2, NT5E, NUDT1, NUDT2, NUDT21, NUDT4, NUDT5, NUDT9, OAS1, OAS2, OAS3, OASL, OAT, OCA2, ODC1, OGDH, OGDHL, OLAH, OTC, OXCT1, OXCT2, OXSM, P2RX1, P2RX2, P2RX3, P2RX4, P2RX5, P2RX6, P2RX7, PAH, PAICS, PAM, PANK1, PANK2, PANK3, PANK4, PAOX, PAPSS1, PAPSS2, PASD1, PC, PCBD1, PCBD2, PCCA, PCCB, PCK1, PCK2, PDE10A, PDE11A, PDE12, PDE1A, PDE1B, PDE1C, PDE2A, PDE3A, PDE3B, PDE4A, PDE4B, PDE4C, PDE4D, PDE5A, PDE6A, PDE6B, PDE6C, PDE6D, PDE6G, PDE6H, PDE7A, PDE7B, PDE8A, PDE8B, PDE9A, PDHA1, PDHA2, PDHB, PDHX, PDK1, PDK2, PDK3, PDK4, PDP1, PDP2, PDXK, PDXP, PECR, PFAS, PFKFB1, PFKFB2, PFKFB3, PFKFB4, PFKL, PFKM, PFKP, PGAM1, PGAM2, PGAM4, PGAM5, PGAP1, PGD, PGK1, PGK2, PGLS, PGM1, PGM2, PGM2L1, PGM3, PGM5, PGR, PHGDH, PHLPP1, PHLPP2, PHOSPHO1, PHPT1, PHYH, PHYHD1, PI4K2A, PI4K2B, PI4KA, PI4KB, PIGA, PIGK, PIK3C2A, PIK3C2B, PIK3C2G, PIK3C3, PIK3CA, PIK3CB, PIK3CD, PIK3CG, PIK3R1, PIK3R2, PIK3R3, PIK3R4, PIK3R5, PIKFYVE, PIP5K1A, PIP5K1B, PIP5K1C, PIP5KL1, PIPOX, PIWIL1, PKD1, PKD2, PKD2L1, PKLR, PKM, PLA1A, PLA2G10, PLA2G12A, PLA2G1B, PLA2G2A, PLA2G2D, PLA2G2E, PLA2G2F, PLA2G3, PLA2G4A, PLA2G4B, PLA2G4C, PLA2G5, PLA2G6, PLA2G7, PLCB1, PLCB2, PLCB3, PLCB4, PLCD1, PLCD4, PLCE1, PLCG1, PLCG2, PLCH1, PLCL1, PLCL2, PLCZ1, PLD1, PLD2, PLPP1, PLPP2, PLPP3, PLPPR2, PMM1, PMM2, PMVK, PNLIP, PNLIPRP1, PNLIPRP3, PNMT, PNPLA1, PNPLA2, PNPLA3, PNPLA4, PNPLA5, PNPLA6, PNPLA7, PNPLA8, POFUT1, POMT1, PON1, PON2, PON3, POR, PPA1, PPA2, PPARA, PPARD, PPARG, PPAT, PPCDC, PPCS, PPEF1, PPEF2, PPM1A, PPM1B, PPM1D, PPM1E, PPM1F, PPM1G, PPM1H, PPM1J, PPM1K, PPM1L, PPM1M, PPM1N, PPOX, PPP1CA, PPP1CB, PPP1CC, PPP1R12A, PPP1R15B, PPP1R3C, PPP1R3D, PPP2CA, PPP2CB, PPP2R1A, PPP2R2A, PPP2R3B, PPP3CA, PPP3CB, PPP3CC, PPP3R1, PPP4C, PPP4R1, PPP5C, PPP6C, PPT1, PPT2, PPTC7, PRDX1, PRDX2, PRDX3, PRDX4, PRDX5, PRDX6, PRKAA1, PRKAA2, PRKAB1, PRKAB2, PRKACA, PRKACB, PRKAG1, PRKAG2, PRKAG3, PRODH, PRODH2, PRPS1, PRPS1L1, PRPS2, PRPSAP1, PRPSAP2, PSAT1, PSMD11, PSMD7, PSPH, PTDSS1, PTEN, PTGDS, PTGER3, PTGES, PTGES3, PTGIS, PTGR1, PTGR2, PTGR3, PTGS1, PTGS2, PTP4A1, PTP4A2, PTP4A3, PTPDC1, PTPMT1, PTPN1, PTPN11, PTPN12, PTPN13, PTPN14, PTPN18, PTPN2, PTPN20, PTPN21, PTPN22, PTPN23, PTPN3, PTPN4, PTPN5, PTPN6, PTPN7, PTPN9, PTPRA, PTPRB, PTPRC, PTPRD, PTPRE, PTPRF, PTPRG, PTPRH, PTPRJ, PTPRK, PTPRM, PTPRN, PTPRN2, PTPRO, PTPRR, PTPRS, PTPRT, PTPRU, PTPRZ1, PTRHD1, PTS, PYCR1, PYCR2, PYCR3, PYGB, PYGL, PYGM, PYROXD1, QDPR, RARA, RARB, RARG, RBKS, RBM46, RBMY1B, RDH10, RDH11, RDH12, RDH13, RDH14, RDH16, RDH5, RDH8, RENBP, RFK, RHAG, RHCG, RILPL2, RNGTT, RORA, RORB, RORC, RPA2, RPAP2, RPE, RPE65, RPIA, RPL11, RPL12, RPL13, RPL14, RPL18A, RPL19, RPL23A, RPL26, RPL27, RPL3, RPL30, RPL31, RPL32, RPL34, RPL35, RPL35A, RPL36, RPL37, RPL37A, RPL38, RPL4, RPL6, RPL7, RPL7A, RPLP2, RPN2, RPS11, RPS13, RPS14, RPS15, RPS17, RPS18, RPS19, RPS24, RPS27A, RPS3, RPS4X, RPS5, RPS6, RPS7, RPS8, RPSA, RRM1, RRM2, RRM2B, RS1, RUVBL2, RXRA, RXRB, RXRG, RYR1, RYR2, RYR3, S100G, SARDH, SBF1, SC5D, SCCPDH, SCD, SCD5, SCLY, SCN10A, SCN11A, SCN1A, SCN1B, SCN2A, SCN2B, SCN3A, SCN3B, SCN4A, SCN5A, SCN7A, SCN8A, SCN9A, SCNN1A, SCNN1B, SCNN1D, SCNN1G, SCO1, SCO2, SCP2, SDAD1, SDHA, SDHB, SDHC, SDHD, SDR16C5, SDR39U1, SDR42E1, SDR9C7, SDS, SDSL, SEPHS1, SEPHS2, SF1, SF3A1, SF3A2, SF3B1, SF3B2, SF3B3, SF3B4, SF3B5, SFXN5, SGMS1, SGMS2, SGPL1, SGPP1, SGPP2, SGSH, SHMT1, SHMT2, SHOX, SI, SIAE, SIGLECL1, SLC10A1, SLC10A2, SLC10A3, SLC10A4, SLC10A5, SLC10A6, SLC11A1, SLC11A2, SLC12A1, SLC12A2, SLC12A3, SLC12A4, SLC12A5, SLC12A6, SLC12A7, SLC12A8, SLC12A9, SLC13A3, SLC14A1, SLC14A2, SLC15A1, SLC15A2, SLC15A3, SLC15A4, SLC16A1, SLC16A10, SLC16A11, SLC16A12, SLC16A13, SLC16A14, SLC16A2, SLC16A3, SLC16A4, SLC16A5, SLC16A6, SLC16A7, SLC16A8, SLC16A9, SLC17A1, SLC17A2, SLC17A3, SLC17A4, SLC17A5, SLC17A6, SLC17A7, SLC17A8, SLC18A1, SLC18A2, SLC18A3, SLC19A2, SLC19A3, SLC1A1, SLC1A3, SLC1A4, SLC1A5, SLC20A1, SLC20A2, SLC22A1, SLC22A11, SLC22A12, SLC22A13, SLC22A14, SLC22A15, SLC22A16, SLC22A17, SLC22A2, SLC22A3, SLC22A4, SLC22A5, SLC22A6, SLC22A7, SLC22A8, SLC22A9, SLC24A1, SLC24A2, SLC24A3, SLC24A4, SLC24A5, SLC25A1, SLC25A10, SLC25A11, SLC25A12, SLC25A13, SLC25A14, SLC25A15, SLC25A16, SLC25A17, SLC25A18, SLC25A19, SLC25A2, SLC25A20, SLC25A21, SLC25A22, SLC25A23, SLC25A24, SLC25A25, SLC25A26, SLC25A27, SLC25A28, SLC25A29, SLC25A3, SLC25A30, SLC25A31, SLC25A32, SLC25A33, SLC25A34, SLC25A35, SLC25A36, SLC25A37, SLC25A38, SLC25A39, SLC25A4, SLC25A40, SLC25A41, SLC25A42, SLC25A43, SLC25A44, SLC25A45, SLC25A46, SLC25A5, SLC25A6, SLC26A2, SLC26A3, SLC26A4, SLC27A1, SLC27A2, SLC27A3, SLC27A4, SLC27A5, SLC27A6, SLC2A1, SLC2A10, SLC2A11, SLC2A12, SLC2A13, SLC2A14, SLC2A2, SLC2A3, SLC2A4, SLC2A5, SLC2A6, SLC2A7, SLC2A8, SLC2A9, SLC30A3, SLC33A2, SLC34A2, SLC35A2, SLC35B2, SLC35F2, SLC35H1, SLC37A1, SLC37A2, SLC37A3, SLC38A1, SLC38A2, SLC39A4, SLC39A6, SLC3A1, SLC3A2, SLC40A1, SLC43A1, SLC43A2, SLC43A3, SLC44A1, SLC45A2, SLC45A3, SLC46A2, SLC46A3, SLC49A3, SLC49A4, SLC4A1, SLC4A10, SLC4A11, SLC4A1AP, SLC4A2, SLC4A3, SLC4A4, SLC4A5, SLC4A7, SLC4A8, SLC4A9, SLC5A1, SLC5A10, SLC5A11, SLC5A12, SLC5A2, SLC5A4, SLC5A5, SLC5A6, SLC5A7, SLC5A9, SLC60A1, SLC61A1, SLC67A1, SLC67A2, SLC6A1, SLC6A11, SLC6A12, SLC6A13, SLC6A14, SLC6A15, SLC6A16, SLC6A17, SLC6A18, SLC6A19, SLC6A2, SLC6A20, SLC6A3, SLC6A4, SLC6A5, SLC6A6, SLC6A7, SLC6A8, SLC6A9, SLC75A1, SLC7A1, SLC7A10, SLC7A11, SLC7A13, SLC7A14, SLC7A2, SLC7A3, SLC7A4, SLC7A5, SLC7A6, SLC7A7, SLC7A8, SLC7A9, SLC8A1, SLC9A1, SLC9A2, SLC9A3, SLC9A4, SLC9A5, SLC9A6, SLC9A7, SLC9A8, SLC9A9, SLC9D1, SLCO1A2, SLCO1B1, SLCO1B3, SLCO1C1, SLCO2A1, SLCO2B1, SLCO3A1, SLCO4A1, SLCO4C1, SLCO5A1, SMC3, SMOX, SMPD1, SMPD2, SMPD3, SMPD4, SMPDL3A, SMPDL3B, SMS, SOAT1, SOAT2, SOD1, SOD2, SOD3, SORD, SPATA16, SPHK1, SPHK2, SPNS1, SPR, SPTLC1, SPTLC2, SPTLC3, SQLE, SQOR, SRCAP, SRD5A1, SRFBP1, SRM, SRSF3, SSH1, SSH2, SSH3, SSU72, STAR, STAT3, STS, STYX, STYXL1, SUCLA2, SUCLG1, SUCLG2, SULF1, SULF2, SULT1A1, SULT1B1, SULT1C4, SULT1E1, SULT2A1, SUOX, SUPT6H, SUPV3L1, SURF1, SV2A, SV2B, SV2C, SYNJ1, SYNJ2, TAAR2, TALDO1, TAP1, TAP2, TAS2R50, TAT, TBXAS1, TCIRG1, TCN2, TDO2, TECR, TF, TH, THEM4, THNSL1, THNSL2, THOP1, THRA, THRB, TIMM50, TK1, TK2, TKFC, TKT, TKTL1, TKTL2, TM7SF2, TMLHE, TNS2, TPCN1, TPCN2, TPD52L3, TPH1, TPH2, TPI1, TPK1, TPMT, TPO, TPTE, TPTE2, TRPA1, TRPC1, TRPC3, TRPC4, TRPC5, TRPC6, TRPC7, TRPM1, TRPM2, TRPM3, TRPM4, TRPM5, TRPM6, TRPM7, TRPM8, TRPV1, TRPV2, TRPV3, TRPV4, TRPV5, TRPV6, TSPYL6, TST, TTC19, TTYH3, TXNRD1, TXNRD2, TYMP, TYMS, TYR, TYRP1, U2AF1, U2AF2, UAP1, UAP1L1, UBA1, UBASH3B, UBLCP1, UCK1, UCK2, UCKL1, UCP1, UCP2, UCP3, UGCG, UGGT1, UGGT2, UGP2, UGT1A1, UGT1A3, UGT1A4, UGT1A6, UGT1A8, UGT1A9, UGT2B15, UGT2B4, UGT8, UMPS, UPB1, UPP1, UPP2, UPRT, UQCR10, UQCR11, UQCRB, UQCRC1, UQCRC2, UQCRFS1, UQCRH, UROD, UROS, USP39, VCP, VDAC1, VDAC2, VDAC3, VDR, WFDC11, WWOX, XDH, XPO1, XYLB, YY1, ZACN, ZC3H13, ZNF207
